Paper: PMC8611860
Gene lists read by software from the paper's tables and supplementary files (Rummagene). Names were converted to human gene symbols, whatever the organism studied; row order is not kept.

Column: 12938_2021_Article_952.nxml--GeneSymbol
Caption: mRNAs. An overview of this study is shown in Fig. 1. Overall, we identified **2**  Top-20 differentially expressed mRNA of lung adenocarcinoma and adjacent tissue samplesABCA12LY6DTFAP2AFAM83ASTRA6ARHGAP40ATP10BGLB1L3SPP1HS6ST2SPDEFSLC6A4MYOCSYNPO2LSERTM1CTNND2PI16ANGPTL7IL1APTPN5PCDH10
Genes (21): CTNND2 IL1A SERTM1 PTPN5 PCDH10 TFAP2A ATP10B STRA6 SYNPO2L SPDEF MYOC HS6ST2 ABCA12 SLC6A4 LY6D ARHGAP40 SPP1 ANGPTL7 PI16 GLB1L3 SACK1A
